Paper: PMC11392532
Source: Rummagene, which extracts columns of genes from supplementary tables. Genes are given as human symbols even where the study used another organism, and not in the table's order.

Column: elife-96907-supp2.xlsx-Sheet1-gene_name
Genes (926): AARS1, AARSD1, ABCB6, ABCE1, ABHD16A, ABLIM1, ACAA1, ACACA, ACADS, ACOT1, ACOX1, ACTBL2, ACTC1, ACTN1, ACTR5, ACYP2, ADAM10, ADAM15, ADAM9, ADAMTS1, ADAMTS4, ADAMTSL1, ADIRF, ADPGK, AFAP1, AFG2B, AHCTF1, AHNAK, AHNAK2, AK4, AKR1B1, AKT3, ALDH1A2, ALDH7A1, ANAPC4, ANAPC7, ANGEL2, ANGPTL4, ANK3, ANKHD1, ANLN, ANO10, ANO6, ANP32B, ANP32E, ANXA3, AP3S1, AP4B1, AP5Z1, APEX1, APLP2, APOL2, ARHGAP18, ARHGAP22, ARL6IP5, ARMCX3, ARSA, ARSB, ASAH1, ASB9, ASF1A, ASMTL, ASNS, ATAD2, ATF7IP, ATG12, ATG4A, ATIC, ATL2, ATL3, ATP13A3, ATP1B3, ATP5MG, ATP5MK, ATP6AP1, ATP6V0A1, ATP6V0D1, ATP6V1F, ATP6V1H, ATP8B1, ATP9A, AURKB, B3GALT6, B4GALT1, BABAM2, BAD, BAIAP2, BAZ1B, BCAP31, BCAT1, BCL2L13, BLVRA, BMS1, BMX, BRAT1, BRD2, BRD8, BSG, BST1, BTF3, C17orf75, C1QTNF5, C1QTNF6, C1orf198, C6orf47, CACNA2D1, CAD, CALD1, CALHM5, CALU, CANT1, CAPN5, CARD19, CARS1, CAVIN1, CAVIN2, CBR1, CBS, CCDC47, CCDC51, CCDC88A, CCL14, CCNA2, CCZ1B, CD276, CD44, CD46, CD59, CD81, CD9, CD93, CD99L2, CDC123, CDC42EP1, CDC45, CDCA2, CDH2, CDIPT, CDK1, CEMIP2, CENPC, CENPE, CENPV, CEP43, CEP78, CFH, CGGBP1, CHD1, CHD1L, CHORDC1, CHTF18, CIP2A, CISD1, CISD2, CLASRP, CLCN3, CLIP2, CLN5, CLPTM1, CLU, CMSS1, CNN2, CNOT12, CNOT7, COG7, COL4A1, COL4A2, COL5A1, COL8A1, CPNE8, CPQ, CPT1A, CRADD, CRIP2, CRNKL1, CROCC, CSE1L, CSTF1, CTCF, CTNNAL1, CTSB, CTSD, CTTN, CUL2, CWC25, CYB5A, CYB5R1, CYB5R3, CYFIP2, CYTH1, DAGLB, DAPK1, DBR1, DCAF13, DCBLD1, DCBLD2, DCP1A, DDX19B, DDX21, DDX39A, DDX50, DDX54, DDX55, DECR2, DEGS1, DERA, DHFR, DHPS, DHRS1, DHTKD1, DHX33, DHX57, DIAPH3, DIDO1, DKK3, DLG1, DLGAP5, DNAJC16, DNAJC17, DNAJC19, DNAJC2, DNAJC5, DNAJC7, DNAJC9, DNASE1L1, DNMT1, DNTTIP2, DOHH, DPH5, DPY19L1, DUSP12, DUT, DYNLT3, ECE1, ECHS1, EDIL3, EEF1A2, EEFSEC, EHD1, EIF2A, EIF2B1, EIF3J, EIF4A1, EIF4EBP1, ELMO1, ELP3, EMC7, ENDOD1, ENO1, ENO2, ENOSF1, EPB41L5, EPG5, EPHA4, EPS8, ERAP2, ERCC5, ERCC6L, ERI1, ESD, ESF1, ESM1, EXOSC10, EXOSC2, EXOSC3, EXT1, EXT2, F11R, F8A3, FABP4, FABP5, FADS2, FAF1, FAM219A, FAM43A, FANCD2, FANCI, FAS, FASTKD1, FASTKD2, FAT1, FBN1, FBN2, FBXL18, FBXO30, FCGRT, FCHO2, FDX2, FEN1, FER, FERMT3, FEZ1, FGF2, FILIP1L, FKBP14, FKBP5, FLRT2, FLT1, FMNL2, FN1, FRA10AC1, FRMD8, FSD1, FSTL1, FTH1, FTL, FTO, FTSJ1, FURIN, FZD6, G6PD, GABPB1, GALNS, GALNT2, GAR1, GARS1, GART, GAS6, GBP1, GCA, GCFC2, GCLM, GDE1, GDPGP1, GEMIN4, GEMIN5, GEMIN6, GET1, GGA1, GINS4, GIPC1, GJA1, GLOD4, GLUL, GM2A, GNB1L, GNG12, GNS, GOLT1B, GOT1, GPATCH8, GPR107, GPR143, GPRC5A, GPX1, GPX3, GRB14, GRB2, GSR, GSTM1, GSTM2, GTF2H4, H2AZ2, HAUS5, HAUS6, HDAC6, HDHD3, HEATR3, HEATR6, HID1, HLA-B, HLTF, HMGB1, HMGB2, HMOX1, HNRNPDL, HPF1, HPS3, HPSE, HSD17B12, HSD17B7, HSPA12B, HSPA14, HTRA1, HYAL2, HYI, ICAM2, IER3IP1, IFIT1, IFT25, IGBP1, IGF2R, IGFBP2, IGFBP7, IKBIP, IL18, IL33R, IL4I1, ILKAP, IMPACT, IMPDH2, INTS14, INTS3, INTS7, IPO7, IQGAP3, ISOC1, ISY1, ITGA5, ITGAV, ITGB3, ITGB4, ITGB5, ITM2B, IVNS1ABP, IWS1, JAG1, JAK1, JAM3, JCAD, JUP, KANK1, KANK3, KATNB1, KDR, KIF13A, KIF13B, KIF14, KIF22, KIF2C, KIF4A, KIFC1, KNOP1, KNTC1, LAMC2, LAMP1, LAMP2, LAMTOR1, LAMTOR2, LAMTOR5, LARS1, LDHB, LHFPL2, LIG3, LIMS1, LIN9, LMAN2L, LMO7, LOX, LPXN, LRP10, LRP8, LRPAP1, LRRC32, LRRC8A, LSM1, LTBP3, LTV1, LUC7L3, LYAR, LYN, MAD2L1, MAGT1, MAN2B2, MAN2C1, MANBA, MAP1LC3B, MAP2, MAP3K20, MAP3K4, MARCKSL1, MARS1, MAT2A, MAT2B, MBOAT7, MCAM, MCM2, MCM3, MCM5, MCM6, MCM7, MCMBP, MCOLN1, MCRIP1, MCTP1, MDC1, ME1, MESD, MEST, METTL1, MGARP, MGAT1, MGAT5, MGP, MID1, MIGA1, MLH1, MLLT11, MMRN1, MPHOSPH10, MPHOSPH6, MPZL1, MRI1, MRM3, MRPL12, MRPL32, MSH2, MSH3, MSH6, MSRB3, MTAP, MTERF3, MTHFD1, MTHFD1L, MTHFD2, MTIF3, MTMR10, MTR, MTREX, MVK, MVP, MYADM, MYBBP1A, MYCT1, MYDGF, MYH9, MYL9, MYO1D, NACA, NANS, NAPRT, NASP, NCAPD2, NCAPG, NCAPG2, NCAPH, NCSTN, NDC80, NDFIP1, NDRG4, NDUFB7, NECAP2, NECTIN2, NEDD1, NES, NHLRC2, NIF3L1, NLN, NME3, NMNAT1, NOB1, NOC3L, NOL10, NOL4L, NOL8, NOLC1, NOM1, NOP53, NOS3, NPC2, NPR2, NPTN, NR2C2, NRM, NRP2, NSMCE4A, NSUN6, NT5DC1, NT5DC2, NTN4, NUCLEOLIN, NUDT16L1, NUDT5, NUP37, OAS1, OAS2, OBI1, ORC2, ORC3, OSBPL11, OSTM1, P4HA1, P4HA2, P4HA3, P4HB, PACSIN3, PAICS, PALLD, PALS1, PAM, PANX1, PARN, PARP1, PBK, PBXIP1, PCK2, PCNA, PCYOX1, PDCD1LG2, PDPK1, PDSS1, PECAM1, PEDS1, PFKP, PGAP6, PGD, PGM2, PGRMC2, PHF3, PHLDA2, PHLDB2, PIEZO1, PIR, PLAT, PLCD3, PLD3, PLGRKT, PLK1, PLOD1, PLOD2, PLPBP, PLPP3, PLSCR4, PLXNB2, PLXND1, PNPT1, POFUT2, POLA2, POLD1, POLD2, POLD3, POLE2, POLR2J, POLR3E, POSTN, PPCS, PPIC, PPIG, PPIL1, PPIL4, PPP1R35, PPP2R5B, PPP4R3B, PPWD1, PRCP, PRDX5, PREPL, PRIM2, PRKAR1A, PRKCA, PRKDC, PRMT1, PRMT5, PRMT6, PRPF38A, PRPS2, PRSS23, PSAT1, PSMG2, PSPH, PTGFRN, PTGR1, PTK7, PTPRB, PTPRE, PTPRJ, PTPRM, PTTG1IP, PVR, PWP2, QNG1, QRICH1, QSOX1, RAB11FIP5, RAB1B, RAB23, RAB30, RAB3D, RAB4B, RABAC1, RBBP7, RBM19, RBM26, RBM28, RCL1, RCN3, RDH13, RECK, RETSAT, RFC1, RFC3, RFC4, RFC5, RFLNA, RFT1, RHBDF1, RIOK2, RIOX2, RMDN3, RNASEH2B, ROBO1, ROBO4, RP2, RPA3, RPF2, RPIA, RPL22L1, RPL7L1, RPS8, RRAGC, RRAS, RRAS2, RRBP1, RRM1, RRM2, RRP9, RTN3, RTN4, RUSF1, RUVBL1, RUVBL2, S100A10, SAAL1, SAMD9L, SARS1, SCAF4, SCARB2, SCD, SCLT1, SCO2, SCRN1, SDF2, SELENBP1, SELENOM, SEPTIN9, SERBP1, SERINC1, SERINC3, SERPINB2, SET, SETDB1, SF3A2, SFXN2, SFXN4, SGMS2, SGSH, SHCBP1, SHMT1, SIDT2, SIN3A, SLC12A4, SLC12A7, SLC16A3, SLC17A5, SLC1A4, SLC20A1, SLC25A15, SLC25A20, SLC27A3, SLC2A1, SLC38A10, SLC38A12, SLC3A2, SLC44A2, SLC4A2, SLC7A1, SLC7A11, SLC7A5, SLFN11, SLFN5, SLITRK4, SMARCAD1, SMC2, SMC4, SMC6, SMPD1, SMURF2, SNRPB, SNX3, SORBS2, SPARC, SPART, SPC24, SPC25, SPHK1, SPRYD7, SPTAN1, SPTBN1, SQOR, SRBD1, STAG1, STAT5A, STAT5B, STEAP3, STIM1, STING1, STMN1, STX12, STX16, STX3, STX7, SUPT16H, SUSD5, SYNGR2, SYNPO, SYT1, TACC3, TAF2, TAGLN, TAP1, TARS1, TATDN1, TCN2, TECR, TFB2M, TFRC, TGFB2, TGFBI, TGFBR2, THADA, THBD, THOC3, THRAP3, THSD4, THUMPD1, THUMPD3, TIMCC, TIMELESS, TIMP1, TIMP2, TIMP3, TIPE3, TKT, TMA16, TMED1, TMED8, TMED9, TMEM102, TMEM132A, TMEM245, TMEM35A, TMEM59, TMEM87B, TMEM9B, TMPO, TNFAIP2, TNFRSF10A, TNFRSF10B, TOE1, TOLLIP, TOM1L2, TOP2A, TOR4A, TPD52L2, TPK1, TPM1, TPP1, TPX2, TRAM2, TRAP1, TRIM27, TRIML2, TRIP13, TRIT1, TRMT11, TRMT61B, TRPM4, TSC22D4, TSN, TSPAN14, TSPAN3, TSPAN4, TSPAN9, TST, TTC4, TTK, TTYH3, TUBA4A, TUT4, TWSG1, TXNDC5, TXNRD1, TYMS, UBA3, UBA5, UBA6, UBE2C, UBE2H, UBL4A, UBL7, UBTD1, UBTF, UCHL1, UHRF1, ULBP2, UMPS, UPF2, USP10, USP16, USP24, USP28, UTP11, UTP15, UTP18, UTP3, UTRN, VAMP5, VARS2, VCL, VWF, WAPL, WARS1, WDR3, WDR36, WDR43, WDR45B, WDR47, WDR70, WDR73, WDR91, WFS1, WLS, WRAP53, WRN, XPO1, XPOT, XRCC4, YARS1, YARS2, YEATS4, YIF1A, YIPF3, YWHAE, ZC3H15, ZFAND1, ZWILCH

Column: elife-96907-supp3.xlsx-Sheet1-gene_name
Genes (365): ABCC3, ADAT2, ADCY3, ADM5, AKR7A3, ALDH7A1, ANGPTL5, ANKLE1, ANP32E, APCDD1L, APOBEC3A, APOBEC3B, AQP1, ARHGAP11A, ARHGAP4, ASB9, ASNS, ASPM, ATAD2, ATAD5, ATF4, ATG4C, ATIC, AURKA, AURKB, BLM, BOLA2B, BORA, BRCA1, BUB1, BUB1B, C19orf33, C1R, C21orf58, C22orf15, C5orf34, CA13, CALHM6, CBS, CCDC138, CCDC150, CCN6, CCNA2, CCNB2, CD74, CDC20, CDC25C, CDC45, CDC6, CDC7, CDCA3, CDCA7, CDCA7L, CDK1, CDKN3, CENPA, CENPE, CENPF, CENPH, CENPI, CENPK, CENPU, CENPV, CEP128, CEP72, CEP83, CETN3, CHAF1A, CHAF1B, CHRNA3, CISD1, CLDN10, CLDN7, CLEC11A, CLEC12B, CMSS1, COASY, COQ3, CPAP, CPS1, CYB5R2, CYTL1, DBF4, DCPS, DEPDC1, DEPDC1B, DHFR, DIS3L, DLGAP5, DMC1, DNA2, DNAH11, DNAH7, DNAJC12, DNAJC22, DNMT3B, DOCK2, DSCC1, DSN1, DTL, DTWD1, DYNLT2, DZIP1L, E2F2, EEFSEC, EIF4EBP1, ERCC6L, ESCO2, ETV4, EXO1, EXOC3L1, EZH2, F3, FAAH2, FADS1, FADS2, FAM111B, FAM24B, FANCB, FANCD2, FANCD2OS, FANCE, FARS2, FARSB, FBL, FBXO5, FCHO1, FER1L6, FH, FKBP5, FOXF1, FOXM1, FSD1, FST, G0S2, GADD45G, GARS1, GEMIN4, GK, GLB1L2, GMFG, GMPS, GPATCH4, GPSM3, H2AC20, H2BC9, H4C11, HASPIN, HAUS4, HAUS7, HDDC2, HELLS, HES7, HJURP, HK2, HMGA1, HMGB1, HMGB2, HMMR, HNRNPA1, HNRNPD, HPDL, HROB, HSD17B7, HYAL1, HYLS1, IARS1, IGFBP2, IL31RA, IMPA2, INSIG1, ISG20, ITGB1BP2, ITGB3BP, ITPRIPL1, KIF11, KIF15, KIF18A, KIF18B, KIF20B, KIF22, KIFC1, KLHL32, KNSTRN, LARS1, LDLR, LMNB1, LNP1, LRFN1, LRP8, MAD2L1, MAP2K6, MBOAT1, MCM10, MCM2, MCM4, MCM5, MCM6, MELK, METTL21C, MFSD2A, MID1IP1, MKI67, MND1, MNS1, MPZ, MRPL1, MRPL13, MRPL16, MSH5, MT1A, MT1F, MT1M, MTBP, MTERF3, MTFR2, MTHFD1, MTHFD1L, MTHFD2, MYB, MYBL2, NAGS, NASP, NCAPH, NDC80, NEIL3, NEK2, NES, NLN, NOTCH4, NPM1, NQO1, NSUN6, NUF2, NUP107, NUP155, NUP210, NUP37, NUSAP1, ORC1, PARPBP, PBK, PC, PCK2, PDE3B, PDGFA, PFAS, PHGDH, PIF1, PIGL, PIMREG, PIR, PLEK2, PLK1, PLK4, PLXNC1, PM20D2, PMCH, PNPT1, POLA1, POLQ, PRC1, PRIM1, PRKCQ, PRMT3, PRPF38A, PRR22, PRRX1, PSAT1, PSIP1, PSRC1, PTER, PTTG1, PUM3, PWP2, PYGL, RASAL3, RBMX, REC8, RFC4, RIBC2, RINL, RNASEH2B, RNFT2, RPIA, RPL22L1, RPS6, RRM2, RUMY1, SAAL1, SAPCD1, SCD, SCFD2, SCLT1, SDHAF3, SELENBP1, SERPIND1, SFXN2, SGO1, SGPP2, SH3BP1, SHMT1, SHMT2, SIM1, SKA3, SLC25A15, SLC38A5, SLC43A1, SLC7A5, SMC2, SMC4, SNRPA, SPAG5, SPC25, SPDL1, SSRP1, STK32B, SULT1A1, SUV39H1, SUV39H2, TAF1D, TAF4B, TARS1, TBXAS1, TCF15, TDP1, TFAP4, TICRR, TIMM9, TKT, TMEM154, TMEM163, TMEM233, TMEM69, TMEM88, TMPO, TMSB15A, TNFRSF6B, TNNT1, TOE1, TPX2, TRIB3, TRIM7, TROAP, TSEN15, TTC32, TTK, TTYH2, TUBA8, TWIST2, U2AF1, UBE2C, UBE2T, UNC13D, USP1, VRK1, WDHD1, WDR4, WDR62, WDR76, XRCC2, XRCC4, YARS1, ZNF22, ZNF485
